Gene lists read by software from the paper's tables and supplementary files (Rummagene). Names were converted to human gene symbols, whatever the organism studied; row order is not kept.

Genes (36): POU2F2, BIRC3, COL17A1, SLC7A5, LCN2, LTB, SERPINA3, GPR68, GFPT2, CST4, FPR1, HLA-DMB, SEMA3B, CLDN7, SAA1, IFI27, COXFA4L3, IER3, CHST3, LY6E, TNIP1, PTGES, ZC3H12A, LAMC2, PSME2, MSLN, H2BC12, TSC22D1, HLA-DMA, THEM6, TFF3, CEBPD, CFB, H2BC12L, CD74, CST2
Column: NIHMS308085-supplement-1.pdf-0-Gene_Symbol
Caption: local acute inflammatory response (lair) pathway and the inflammation pathway by more than 10-fold (**Supplemental Fig. 1A**)

Genes (15): SAA2, HLA-DRA, ARHGDIB, CXCL8, NFKBIA, CSF2, SAA1, PRSS2, TGFBI, HLA-DRB4, SERPINA1, CXCL1, PRSS3, HLA-DPA1, CST1
Column: NIHMS308085-supplement-1.pdf-1-IL6
Caption: local acute inflammatory response (lair) pathway and the inflammation pathway by more than 10-fold (**Supplemental Fig. 1A**)

Paper: PMC3213307
